Paper: PMC4619135
Gene lists read by software from the paper's tables and supplementary files (Rummagene). Names were converted to human gene symbols, whatever the organism studied; row order is not kept.

Column: v1.xml-Table_2-Symbol
Genes (23): FEV CDK5R1 FOS NTSR2 MPDZ CREB1 PRKCE MAPK3 EFNA1 MAPK1 MAPK14 GSK3B NEGR1 FOSL2 NTRK2 NCDN NGF BDNF EPHB1 FOSL1 NTSR1 JUN ADCY7
